Paper: PMC6558280 (part 2 of 2)
Gene lists read by software from the paper's tables and supplementary files (Rummagene). Names were converted to human gene symbols, whatever the organism studied; row order is not kept.

Column: 41375_2018_311_MOESM2_ESM.xlsx-Reh_PMA-Closest_Gene
Caption: and S2H, for full list of RACE peaks and closest gene see Supplementary dataset **1**  Supplementary dataset 1
Genes (914): NDUFB11, FLRT2, MS4A2, PRKN, TMEM255B, GSTA4, PRNP, VAV3, IPCEF1, RANBP3, PTPRN2, NMBR, ADGRL3, SHROOM3, OLAH, RIMS2, SYNE3, SERPINB7, MAD2L1, MEOX2, ACYP2, RBFOX1, GALNTL6, FGGY, RPLP1, PRRX1, PSD3, WARS1, SLC30A7, KIF4B, CHGA, SHISA9, NSD2, AMN1, ZFAT, NAA38, MSX1, TM9SF2, SALL1, SLC3A1, DNAH5, FTCD, RGS4, PDAP1, VPS13C, SEMA6A, CLN8, NOVA1, TRIM38, SLC9A5, SFSWAP, CARD19, AGR3, KCNH7, REEP3, LRATD1, ZDHHC19, ALDH1B1, DPY19L2, TRPC4, GNG11, ARLN, NGLY1, RFX3, DTHD1, ANKRD10, NBAS, PTGFR, RFPL4B, PEPD, PDHX, TTC27, TTC29, PCDH7, AFF3, LRRC28, PITPNC1, PHLDA1, PSMF1, CSMD1, GPR26, PTGER4, TOMM34, SERPING1, IFNG, KLF5, GALC, NME8, DNMBP, CLEC5A, COX7B2, EYS, ADORA3, LRP1B, ZFYVE16, FAM47A, CIMIP6, METTL24, KIDINS220, PLEKHF2, SAXO6, USP25, SELENOT, DTNA, FBXO43, RYBP, STIM2, PRDM13, BCAS1, ITK, SIRPA, SEMA3A, MFHAS1, ADCY3, CMKLR2, SV2B, SMC5, RPL32, JRKL, NFE2L3, INO80C, PCSK1, CDH2, OLIG2, HS6ST2, PET100, MARCKS, PSMA1, GRIN2A, UBXN2B, INTU, SI, DDX10, SLC25A21, GRM8, GHITM, FRMPD2, ARID1B, ADGRA1, MDFIC, PPP1R9B, ETS1, VRK1, DSCAM, NPY2R, GPR158, FBXW11, CCDC30, SSR4, ATP5F1B, EBF1, RPS6KA4, MSANTD3-TMEFF1, TRNT1, NAV3, FGFRL1, CD200R1L, ZC2HC1B, PRPF40A, IYD, FUT9, WNT2, IFNGR1, KLF4, LMBR1, HDGFL1, SOX13, ARHGAP24, FAAP20, VCX2, ROBO2, NEURL1B, EVL, FNDC3A, GBA3, ALDH1L1, BCKDK, ADGRG4, VIM, CHD6, YWHAZ, LHX5, TUSC1, CAV2, ATG7, IFFO2, EVA1C, BCAT1, CGA, NAA10, SLC35F3, CEP192, PRR16, IFT74, UACA, MYO16, DNAJC9, BMERB1, KCNJ16, MSTN, MAGEF1, TMEM106B, C7orf33, MTFR2, NBEA, CHMP4B, SCN8A, SERPINB12, SGCZ, CDKAL1, DPH5, HTRA3, SLC8A1, KHDRBS2, IRX3, FBXO32, GNAT3, EBF2, C12orf75, SMARCA2, MICOS13, CWC15, TNIK, CAT, PCLO, DDIT4L, RD3, OSTN, BRINP2, CCNB1, ERBIN, JMJD1C, SPHKAP, KLHL4, ING5, SUN2, PNOC, DYNC1I1, NPC1L1, ROBO1, CHST11, PDE1C, MED27, FRMD6, OPN4, NTSR1, PCDH10, FCHSD1, GABRB1, ADAMTS18, ABCA8, CD79B, STS, CDH8, TBX18, RABGAP1L, RAMP3, SLC35F5, SNAPIN, ELOVL6, SLC6A20, SGK1, LRMDA, TDP1, PIK3C3, PRR20C, CLPTM1L, ZNF365, CLDN14, GALK1, MGAT4C, MYO1B, MYCBP2, ATP8A1, ESR1, LRRTM4, PRDM9, GULP1, KIRREL3, PCCA, ZFP64, TGFA, PET117, MSR1, WHRN, TBX15, CACNA2D1, TRAM1, BCKDHB, BCL2L11, ACTL8, LRRC4C, BMP2, MEIS1, FZD6, QTRT2, ARL4A, CTCFL, FAM110B, SH2B3, RTL4, ARHGAP15, ST6GALNAC3, SPRY2, EDARADD, TMCO5A, HSD11B1, KRABD5, APEX1, CD47, ROCK2, MRPL57, GPR137B, ETV7, MUC5B, CDHR3, LDHB, C11orf87, ARHGAP12, STPG2, BASP1, KIF18A, GABRG1, NEDD4L, A1CF, FGFBP1, DLG2, SNRPA1, SOX17, FAM124B, L3MBTL4, UCP2, PSTPIP2, PTPRD, ANG, SLITRK2, NTNG1, TMEM33, SMC3, RDX, EPS8, MYOM2, FBXO15, ATXN10, CDH19, ZNF804B, CCDC63, BLOC1S5, ANXA13, ZFP36L1, NAALADL2, RFX2, CHODL, SAXO1, ST3GAL1, WWOX, AKAP7, VAMP1, MN1, CNTNAP4, TMEM132D, FAM3C, VCX, TTC4, CCDC71L, TLE3, PTDSS1, TRIB1, CD5L, METTL17, PITX2, SOWAHC, PTK2, SNX9, FANCL, PRSS38, TIAL1, ZNF407, PLEK, CDC73, SMIM3, ZBBX, TAOK3, TEX9, GRIK2, CYB5R4, ABRACL, POT1, CYYR1, TLE1, RGS3, NR2F2, OTOL1, PTGES3, NSMCE2, TMPRSS15, YJU2B, ZMIZ1, DGUOK, MLIP, OSMR, PDZRN4, AP1G2, BAZ1A, SSR3, FARS2, SEL1L, HCCS, TMEM161B, BIRC2, CSF1R, KRABD4, GINS3, CXCL6, SLITRK5, CTSG, NLGN4X, EEA1, PFDN1, MSH2, CEP128, CTTNBP2, EPHA3, CDKL1, SUN5, HTR2A, KCTD6, MEF2C, MSGN1, ANXA1, ITSN2, CXCL2, CLEC14A, DAD1, IER3IP1, CDYL2, RDH14, MAP2K4, SLC22A16, TRIM42, SNTB1, DNAJB11, STK32B, TENM2, ETAA1, MAP2K6, TMEM47, DRC8, GREM2, CDYL, GABRG3, C6orf118, HAPLN1, KCNMA1, MYH15, TSHZ3, ZFYVE28, HACD1, ALG10B, MYCN, TBXAS1, EIF4G2, MRPS7, SH2D4B, CABLES1, DIPK2A, AIG1, NUF2, TENT5A, TNFAIP3, SAMSN1, SPART, NKAIN2, PAN3, SCYL3, ZNF618, FGF20, MAT2B, FLII, USP47, TDRD3, RPL6, BACH2, KCNV1, PRLHR, TMX3, ADARB2, LRRN2, MCEE, IBTK, EMP1, SERPINE2, CORIN, C8orf48, C11orf65, USP28, BCL11B, SPP2, SPG7, KCNT2, FBXW7, ETV1, RAG2, IL1RAPL1, SPRED1, ANGPTL4, OSR2, CEP68, GTF2F1, PXDN, SH3RF2, FHIT, PDHA2, STC2, TRIB2, EXOC4, AMBRA1, MSRA, VWC2, SUCLG2, BRINP3, EOGT, CMIP, CPLX2, SLCO4C1, FRAS1, DKK2, ATXN3L, SNX16, OTOP3, GC, ACSL5, GFOD1, CA10, DAB1, CLVS2, GALNT5, MRPL15, MED13L, GOLGA5, FAM216B, KCNIP4, SLC4A10, SPAG17, NCOR2, ZSCAN25, XKR3, MDGA2, SLC19A1, REPS1, TUSC3, SLC39A10, TOX2, LCLAT1, C1D, OSBPL5, NRIP1, MALT1, GTF2A1, RPTOR, CMC1, SLC60A2, SESTD1, PPM1B, CAV1, BMP4, DUSP10, TIAM1, KCNK10, EPHA4, SYNJ2BP-COX16, HOPX, ABCA13, CSMD3, MAP2K1, BCAS3, MCF2L2, ARF6, CTNND2, URI1, SLC4A4, RAD21, IPO9, NPFFR2, FZD1, NKAP, AP1M1, RNF217, CLIC5, TWIST2, NPHP1, HOMER1, TMEM215, PDGFB, E2F3, MAGI2, BEND2, CHD9, KCNJ12, EEF1D, TRIM23, SLITRK6, CCDC148, AEBP2, NREP, STAU2, ZPLD1, C2CD4B, SSR1, PLET1, RHOB, CHRNA9, COQ7, KPNA4, MOCS1, SORCS1, APRT, CD180, CCBE1, FSTL5, IL16, ONECUT1, GOLIM4, DNAH3, EPM2A, TCOF1, MLPH, DMD, ANK2, GRM7, ECE2, INAFM1, BMPR1B, GPIHBP1, ESYT2, SACK1B, RNF24, LY96, PXDNL, THSD4, SCG2, VSTM2B, FBXO4, ZNF675, PAX7, DCHS2, DENND5A, UBE2R2, PARM1, ARL4C, NR5A2, CARD11, ACO1, IRF2, SEC16B, COX5A, AUTS2, FAH, GPBP1, JPH2, CHM, DIP2C, HAO2, TMEM167A, RTKN2, IRS1, FHL1, ARAP2, SNTG1, DTWD2, CSTB, PTPRZ1, CRADD, PIK3R1, ZC3H12C, RCAN1, SLC24A2, NKX2-6, SERBP1, PARVG, SOX11, CRIPTO3, RGMB, SPINDOC, HHAT, RALYL, PRKAA2, MYT1L, DISP3, DLG5, FOXK1, PLPPR1, SERINC5, KRR1, PIK3AP1, RUNX1, KHSRP, NOCT, RBFOX3, BIN3, SMC6, GPC5, PDGFD, SFMBT2, GCC1, OLFM3, GNAI1, SCARA5, GLRA1, CTNNA2, CLINT1, LRRC34, CA8, STON2, SORCS2, HGF, PTPRM, RWDD1, CDH13, SLC27A1, NEDD9, TBC1D22A, PLBD2, CDC14C, HIVEP3, NDST3, CUX2, TMTC2, CHSY3, TUT7, TRIM69, USP40, MIS18BP1, EPOR, SOD2, GALNT3, RGS18, CDKN3, KCNE3, LPCAT1, LRFN2, KLF12, IGSF11, GREB1, PWWP3B, KCNF1, PLA2G4A, ARMC3, PPIF, FAM184A, CLXN, ADAMTS2, SLC4A1AP, CFAP299, PPP4R2, KCND2, GALNT13, P2RX7, RAPGEF4, S100A6, PRKAG2, SMIM21, MED30, FUT8, CPSF2, PCDH17, SH3BGR, AKNA, CNFN, NRSN1, CSRNP1, ZRANB3, KIAA1217, KCNG1, HMGB1, SOX9, RPS29, PTOV1, BRD1, RYR3, DBN1, CYLC2, NYAP2, GRM5, SQSTM1, DPP6, LRFN5, WDR37, GALNT18, LSG1, UNC13C, TOB1, PDE7A, NEXMIF, UNC5B, TBL1XR1, GPC6, IRS2, SAT2, SSTR4, JARID2, FAF1, HS3ST1, FER, ST8SIA4, PTGS1, SMIM20, PUDP, CETN1, OTUD1, KCNS3, HMGA2, LUZP4, PARP1, SLC35F4, RNGTT, NDUFA5, CDK6, SLIT2, RNF144A, RND3, ZIC1, LYG1, TRAM1L1, FAM241A, GOLGA8B, KCNJ2, SNUPN, ADARB1, SZT2, MAN1A2, ADGRL4, NTSR2, HS3ST3A1, TACR3, BET1, PAIP1, POGK, ADRB1, QKI, KCNMB2, LRSAM1, FREM2, CEP290, C8orf76, CAAP1, CEP44, MAD1L1, ARL15, TLR6, INSIG1, APBB2, PSMD8, FAM227B, MACROD2, EDIL3, SLITRK1, ACVR2A, CHRDL1, MMGT1, NANS, NUDT15, COX14, BZW2, SETBP1, MTPAP, UGT8, SLC24A3, SPIN1, NSMCE1, CEMIP2, ANO3, EPB42, PSMD11, LBH, SPATS1, SLC12A4, BMPER, GNG2, CALN1, SEMA3E, PSAT1, OAS2, EVC2, TRAPPC8, NKAIN3, ZBTB43, ZC3H4, SCMH1, ESR2, WLS, ATP5PO, PFKFB3, DIAPH3, RIPK2, PLCL2, IRX4, BLM, KIF1A, TM2D3, GADL1, NDRG1, EFCAB11, TMEM181, MTSS1, HAP1, POU1F1, COL22A1, LRRFIP2, CDH12, KCTD7, XPNPEP1, THOC2, NRG1
